Paper: PMC6168059
Gene lists read by software from the paper's tables and supplementary files (Rummagene). Names were converted to human gene symbols, whatever the organism studied; row order is not kept.

Column: v1.xml-Table_2-Unnamed_0
Genes (19): KMT2D, RB1, CDKN2A, CCNE1, MYC, FGFR1, IGF1R, GATA4, CDK6, ERBB2, SMAD4, CCND1, TP53, VEGFA, GATA6, PIK3CA, KDM6A, EGFR, KRAS
